Paper: PMC7326916
Source: Rummagene, which extracts columns of genes from supplementary tables. Genes are given as human symbols even where the study used another organism, and not in the table's order.

Column: 41398_2020_902_MOESM5_ESM.xlsx-Sheet2-Unnamed_1; 41398_2020_902_MOESM15_ESM.xlsx-S4_Genomie-wide_sig_genes-Unnamed_1
Caption: using FUMA. Summary of input and background genes is presented in Supplementary Tables S3, **S4**  Supplementary Table S4
Genes (529): BTN3A2, TMEM106B, OR2B2, STIMATE, CENPM, PCDHA6, PPP1R16B, PTPRF, DBF4, H1-6, IMMP2L, ZNF165, H3C2, L3MBTL2, SNAP91, BLK, H3C12, STAG1, C3orf49, ZBTB9, ADD3, DNAJB7, ELOVL1, ASXL3, ZSCAN9, NAB2, TMEM243, KCNQ4, ZC3H7B, MACROD2, GRM5, UBXN2A, MPL, PHF1, SSBP2, TMEM258, SZT2, OR2J1, SLC45A1, FADS2, SLC35G2, SLC23A3, FAM120AOS, MYO15A, SLC25A17, TMTC1, SLC39A8, H1-4, MFSD2B, TOM1L2, H1-2, PHETA2, OR5V1, ILF3, CCDC175, DENND1A, NCK1, TYW5, HSPD1, OR2J3, GPX6, H3C3, ANKHD1, SPAG16, ZNF365, PSMD6, ERGIC3, ROBO2, CYP2D6, C2orf69, CCDC39, CELF4, CACNA1E, AS3MT, H4C12, TENM2, PCDHA3, ATXN7L3, HMGA2, RARG, MAD1L1, DMTF1, CHRNA5, BORCS7, TSNARE1, PLCL1, PCDHA5, ZMAT2, OR2I1, FOXP1, NMB, NKX2-4, ST3GAL3, UQCC2, FAM120A, SHOX2, PGBD1, WDR73, PCNX1, VPS9D1, RGS6, CYP26B1, KLHL29, MAPK3, SPIRE2, XRCC3, SEMA6D, TRANK1, HFE, FURIN, OR9Q1, MAU2, SLCO6A1, SEC11A, FANCL, CHRNB4, TTC12, HAPLN4, GALNT10, DPH2, OLFM4, NSUN6, CACNA1C, DOCK2, COQ10B, NCAN, ADTRP, VPS45, TMCO6, SBDS, H3C11, ITIH1, RBBP5, KCNH3, RTN1, MUSTN1, XPNPEP1, ARFGEF2, BTN3A1, TSSK6, PHF2, ABCB1, MTF1, SFXN2, MFAP3, MED8, IP6K3, TM6SF2, NRGN, H4C3, MAS1L, CARMIL1, KMT2A, NEURL1, GID4, PCCB, ADAMTSL3, ZFHX4, DPP4, NDUFA2, PRSS16, ATP2A2, TRIM27, TAOK2, RBX1, ANK3, PCBP2, KCNN2, SLC17A3, ZNF311, MSRA, NSD3, ARTN, CNPPD1, AKT3, SEPTIN3, DDHD2, ANKHD1-EIF4EBP3, ZNF276, MOB4, SYNGAP1, ETF1, TAPBP, RBFOX1, GMIP, GPX5, CALN1, RAB11FIP5, ENOX1, SELENOH, FOXO3, DRG2, STIMATE-MUSTN1, H2BC5, RPS6KA2, ZNFX1, FAF1, WBP2NL, ZNF445, HARS1, ITIH3, ZSWIM6, ATG7, BCL11B, RANGAP1, ZNF804A, DPYD, EBF3, H3C10, MSL2, RUNDC3B, LPAR2, MED19, TCAIM, PDP1, ZFAND2B, NDUFA13, FOXP2, LINGO1, SOWAHC, NDUFA6, OR12D3, PCDHA4, CACNB2, DNAJA3, XKR6, H3C1, TCF20, GRM3, VRK2, PCDHAC1, H3C4, HARS2, ZNF592, KMT2E, PTGIS, CHADL, PCDHA7, MLN, PCDHA12, CDC20, CDH8, SUFU, SPPL3, PPP2R3A, HSPE1-MOB4, SOX5, SEPTIN10, AP3B2, ZKSCAN3, GNL3, TNFRSF13C, PCDH9, POM121L2, SMG6, NKAPL, TCF4, RABGEF1, MDK, ABCB9, CPEB1, IK, SBNO1, ACTR1A, H2AC12, RBPJL, ZNF197, GABBR1, GLT8D1, H2BC3, CHRNA3, TRIM8, CCDC178, YJEFN3, TMEM161B, GPC6, EXD2, DST, MSANTD2, KMT5A, LRP1, IGSF9B, H1-1, HROB, H2AC6, ZKSCAN8, CHD6, CNTN5, VPS41, BTN3A3, ESR1, TRIM9, H2AC15, AMBRA1, SHISA9, THOC7, ATAD2B, IREB2, PLCH2, MANBA, RETREG2, LIPC, CACNA1I, OR14J1, POU6F2, TLK2, FGFR1, SMIM45, SLC6A9, PLEKHO1, BICDL1, JADE2, ANKS1B, PPP1R13B, HYI, PBRM1, PIDD1, UQCC5, PLEKHB1, NTM, PLA2G15, ZBED4, OR2H1, KCNB1, CUL4A, H1-5, RAB35, ANKRD44, SFMBT1, MMP16, DND1, CREB3L1, H2BC13, OR2W1, ZFYVE21, TMX2, PCDHA8, FOXO6, ABT1, BCHE, CUBN, OGFOD2, SOX7, MFHAS1, DNAJC19, PCDHA9, KALRN, SLC68A1, PBX4, ZSCAN23, ZSCAN2, GRM8, PCDHA13, KLC1, STAU1, PRKD1, KIFC1, CSMD1, BRD1, WDR55, SLC17A1, ELAVL2, R3HDM2, LMTK1, TBC1D5, TRMT61A, H4C13, HRH1, CYP2D7, DRD2, UBD, ATG13, ATXN7, ZDHHC5, ARL3, DCC, BAIAP2, RP1L1, BTN2A2, H2AC17, H2BC12, INSYN2B, PCDHA11, SF3B1, XPNPEP3, PCDH7, BLTP1, H2BC15, GSDME, CDKN2C, GOLGA6L4, CTNNA1, OR11A1, OR2B8, ESAM, ZNF536, SLC17A2, PAX6, GALNT2, SLC17A4, MTRFR, HCN1, PCDHA2, C12orf76, CDH9, NEK4, SPATS2L, MRC2, KCNJ13, WNT3, ZKSCAN7, ASTN2, CLP1, BAG5, PCGF6, ARL6IP4, DOP1B, DCAF5, CNTN4, SCGN, EP300, MPHOSPH9, PSMA4, MRPS33, MAP7D1, DDX27, SNX19, LETM2, ITPR3, BOLL, NT5C2, ZNF660, WDR46, ZNF184, SUGP1, ST13, KCTD7, SORCS3, ACTR5, PPP2R5B, NT5DC2, KDM4A, OR2J2, ITIH4, HSPE1, SNORC, NGEF, LEMD2, TRIM38, HARBI1, ATPAF2, RSRC1, H4C1, TYR, GIGYF2, TMEM219, FES, SREBF1, H2AC14, H2AC11, RERE, CSE1L, ZNF322, DGKZ, RPGRIP1, CHRM4, MEF2C, H2BC17, WDCP, SRPK2, SHISA6, ZNF391, CDK2AP1, DRC3, BTN1A1, DAXX, CTNND1, ZSCAN12, SDCCAG8, GATAD2A, DUSP6, BCL11A, KCTD13, ARL5B, LGSN, NAGA, FTCDNL1, H4C4, HMGN4, HYKK, MINDY1, FXR1, ADAD1, CNNM2, ZSCAN16, NOL4, H2AC16, PCDHA1, ZNF408, PCDHA10, LYG2, H2BC14, PPP2R2B, CILP2, SHMT2, SCAND3, ZSCAN31, H4C2, HLF, PDCD11, KIZ, RFTN2, TIE1, SH3RF3, PITPNM2, CYP17A1, XRN2, WBP1L, BTN2A1, HSPA9, MGAT3, ARHGAP1, ZKSCAN4, H4C11, SMDT1, COA8, ADAM22, MAML3, STAB1

Column: 41398_2020_902_MOESM5_ESM.xlsx-Sheet2-Unnamed_6; 41398_2020_902_MOESM15_ESM.xlsx-S4_Genomie-wide_sig_genes-Unnamed_6
Caption: using FUMA. Summary of input and background genes is presented in Supplementary Tables S3, **S4**  Supplementary Table S4
Genes (582): CDH8, TLK2, SHISA9, FAM53C, TRMT61A, GPC6, H1-5, TRIM8, TCAIM, SLC25A17, RFT1, TAOK2, ZSCAN16, ZSCAN2, SMDT1, EXD2, R3HDM2, TMX2, H4C11, MED8, H4C1, TMED6, RBMS3, MTRFR, GATAD2A, MAD1L1, DST, SLC30A9, FADS2, PRSS16, HLF, ZKSCAN7, GRM8, ACTR5, ITIH4, H4C6, XRN2, PCDH7, SCAND3, OR2I1, H3C4, ARL3, C1orf54, H3C6, ZFYVE21, MAS1L, ALPK3, SPCS1, SLC17A1, FAM168B, KMT2E, MDK, PLCL1, AGO4, SLC45A1, SLC6A9, MUSTN1, GRIA1, HYKK, WDR73, STAB1, NKAIN2, H3C11, LINGO1, CCS, OR2J3, CCDC87, ZNF318, OR2B2, ZFHX4, KCNB1, NT5DC2, ASXL3, RBX1, PBRM1, DNAJB9, PCLO, ESR2, CHRNA3, PCDH9, H2BC14, NCAN, ZNF660, PGBD1, COA8, MAPK3, ARTN, BEND4, PITPNM2, ARHGAP1, ACTN3, PELI3, RBM4, C3orf49, MAU2, ELOVL1, H3C10, MOB4, H4C13, SEMA6D, SNX19, BTN3A3, H2AC6, MMP16, FES, ST13, FOXO6, MGAT3, ENOX1, ATAD2B, PHF5A, TYR, OSBPL3, GPX5, ZNF408, CUL4A, RBM14-RBM4, MMP24, SPTBN2, WDCP, LETM2, MAP7D1, DGKI, PCDHA8, ESAM, UBXN2A, IMMP2L, DPP3, TOPAZ1, SBDS, FER1L5, TFAP2B, DRD2, THAP5, GMIP, ARCN1, WBP1L, BABAM2, RBM4B, H2AC16, NCK1, NCAM1, SDCCAG8, STAG1, XPNPEP3, GLIS3, PRKD1, MRPL33, SUDS3, GNL3, H4C2, H4C4, STARD7, STIMATE-MUSTN1, DGKZ, KDM4A, WDR46, VPS41, FGFR1, TTC12, ZNF365, RASGRP1, ZKSCAN4, PBX4, SFMBT1, TMEM106B, KCNJ13, H2AC15, AP3B2, DDHD2, PAX6, RCOR2, BTN1A1, RAB11FIP5, SHISA6, GPX6, TWF2, CNTN4, RP1L1, MAPK1, DUSP6, RPRD2, PCCB, NUTF2, MPL, SEPTIN3, DCC, SYNE1, TENM2, ADAMTSL3, GSDME, PTGIS, PHETA2, APH1A, NKX2-4, TRIM27, H4C3, FANCL, CHD6, BTN2A1, DPP4, LMAN2L, TMEM127, GSS, MSL2, HRH1, ZMAT2, IFT46, SDK1, DNAJC19, CCDC175, DMTF1, CDK2AP1, ZKSCAN3, RANGAP1, H2BC15, BAIAP2, UQCC5, H3C12, H3C2, SLCO6A1, POM121L2, NOL4, ABCB1, BCL11B, FAM120A, ITIH1, ACTR1A, TAPBP, HARS2, H4C8, CHRNA5, SP4, EP300, VRK2, ZKSCAN8, SBNO1, RAB35, KCNH3, RUNDC3B, NDUFA6, CELF4, SOX7, GALNT10, BBS1, VPS45, H1-1, DBF4, DNAH1, MTHFD1, SERPING1, TMEM243, ADAM22, GRM5, OR2B8, RUNX1T1, TYW5, INSYN2B, H2AC11, H2AC17, RABGEF1, SNAP91, SPATS2L, ZNF311, MANBA, PPM1M, SF3B1, PCID2, KMT2A, RGS6, PDCD11, PCDH1, AGO3, KIFC1, ZNF592, HAPLN4, LIPC, ZBTB9, H3C3, MRTFA, ATG13, CUL9, TOP1, CYP17A1, AKT3, ALMS1, SLC35G2, SLC17A4, NOS1, CDC25C, PSMD6, H2AC14, CDH9, L3MBTL2, MRPS33, CPEB1, SEMA3G, STAU1, HSPA9, EBF3, IREB2, MPHOSPH9, RBFOX1, RARG, KCTD7, LRP1, SLC17A3, MACROD2, GALNT2, FTCDNL1, PCDHA2, CLP1, SLC12A4, CLIP1, MFAP3, NMB, TLCD4-RWDD3, HSPE1, CNNM2, CTNNA1, FXR1, BTN3A1, PPP1R16B, SLC39A8, ZNF391, ZNF852, ALAS1, ZSCAN23, PHF1, ASTN2, CDC20, HSPE1-MOB4, TSSK6, YJEFN3, NKX2-2, ZDHHC5, ITIH3, METTL21A, TCF20, TRIM38, SCGN, BLTP1, CHADL, BTN3A2, ATG7, CTSF, H2BC17, CACNA1I, SLC68A1, ARL5B, ZSCAN9, TMEM33, ARL6IP4, SORCS3, PPP1R13B, H2BC5, SZT2, KCNN2, H2BC12, FOXP1, SUFU, MACROD1, SHOX2, BORCS7, SRPK2, CENPM, ZNF804A, BCL11A, PLCH2, PLA2G15, ALG14, XRCC3, SFXN2, CNTN5, OGFOD2, MINDY1, OR2W1, RBKS, PLPP5, IQCJ-SCHIP1, TCF4, SPAG16, DPYD, PCDHA4, DNAJB7, HYI, GFRA3, PHF2, SAMD3, WDR82, THOC7, ELAVL2, OR5V1, PCGF6, MAPK7, ZSCAN12, GIGYF2, GRIN2A, IK, RETREG2, PSMA4, RSRC1, ANP32E, SLC17A2, MSRA, HARBI1, PRPF3, OR2J1, RFTN2, CYP2D6, NEK4, TLR9, CARMIL1, ZSWIM6, SHMT2, ZNF322, IGSF9B, CUBN, TIE1, NSUN6, SYNGAP1, CILP2, DND1, TMEM178B, INO80E, WDR55, CREB1, CYP2D7, CNNM4, LPAR2, ST3GAL3, FURIN, GLYCTK, NRGN, UBD, GRM3, OR12D3, OR2H1, POU6F2, HFE, TDRD9, BAG5, BAK1, TANK, OLFM4, KMT5A, TMEM161B, TOP6BL, H1-6, ETF1, WBP2NL, CTNND1, CACNB2, MED19, PTPRF, PCDHA5, SELENOH, TMEM219, TSNARE1, H2BC3, ROBO2, SEC11A, H2BC13, ANKK1, CHRNB4, HMGA2, GLT8D1, COQ10B, PCDHA1, ZSCAN31, GOLGA6L4, CREB3L1, KIZ, AMBRA1, H4C12, MRPL11, H3C1, TLCD4, CACNA1E, C2orf69, KLC1, PMFBP1, HCN1, KDM3B, DAXX, ABT1, ANKS1B, HSPD1, CACNA1C, ZFAND2B, TDP2, CDKN2C, PCNX1, ABCB9, NGEF, ZNF184, CHRM4, ZBED4, H1-2, BAG4, PPP2R2B, KIAA1143, ZNF197, SUGP1, NSD3, OR9Q1, RPS6KA2, ZNF664, NAGA, ZNF445, TRANK1, AGO1, H1-3, CD14, NDUFA13, BTN2A2, SOX5, STIMATE, PPP2R3A, ATXN7, FAM120AOS, ANKRD44, MFSD2B, DOC2A, BOLL, OR14J1, HARS1, TMCO6, OR2J2, ESR1, NAT8, SMIM45, TMTC1, ZC3H7B, ZNF165, SYNE2, RERE, ADAD1, NAB2, H1-4, CCDC39, MTF1, NKAPL, LSM1, RHOF, ASPHD1, JADE2, BCHE, MARK2, DPH2, DOP1B, VPS9D1, TM6SF2, CSE1L, NT5C2, DCAF4L1, FOXP2, PLEKHO1, NTRK3, MAML3, TNFRSF13C, OR11A1, KCTD13, NDUFA2, GABBR1, ITPR3, MARK3, PCDHA6, SETD6, LMTK1, AS3MT, PCDHA3, WNT3, TRIM28, H4C5, SPPL3, HMGN4, TMIGD1, ASAP1, RBM14, PHF7, PCDHA7

Column: 41398_2020_902_MOESM5_ESM.xlsx-Sheet2-Unnamed_7; 41398_2020_902_MOESM15_ESM.xlsx-S4_Genomie-wide_sig_genes-Unnamed_7
Caption: using FUMA. Summary of input and background genes is presented in Supplementary Tables S3, **S4**  Supplementary Table S4
Genes (583): SUGP1, TMEM219, OR2H1, MPL, ZNF365, TMEM243, CYP2D7, TM6SF2, PPP2R3A, INSYN2B, DRD2, BTN3A2, H1-3, TANK, FAM120A, CARMIL1, H3C2, ZNF445, AP3B2, NSUN6, BTN3A1, PLCL1, POU6F2, OSBPL3, ITIH4, TLCD4, MFSD2B, PCDHA2, H4C12, ZKSCAN3, STIMATE-MUSTN1, PBX4, DCAF4L1, RBM4B, BTN2A2, CACNA1I, LMAN2L, MFAP3, DNAJB7, MAD1L1, SUFU, CACNB2, PCDHA5, GOLGA6L4, CTNND1, MPHOSPH9, H2AC15, PAX6, C2orf69, OR11A1, ALMS1, ZSCAN31, PCDHA6, STIMATE, CCDC87, EP300, RARG, ALAS1, COQ10B, TMEM33, GSDME, TENM2, NUTF2, EXD2, OR5V1, PPP1R13B, DDHD2, GRIA1, SHISA9, H2AC14, KDM3B, FAM53C, FOXP2, CUBN, R3HDM2, H1-5, SHMT2, CUL9, TOP1, TRANK1, TSNARE1, ZNF184, ARL3, ZNF197, MRPS33, CDC20, SP4, CLP1, PTPRF, H2BC12, APH1A, BBS1, ESR2, ADAMTSL3, KCNH3, ASAP1, FES, RETREG2, SLC30A9, RGS6, ZNF408, CD14, CACNA1C, RFT1, OR14J1, ZNF664, ZFYVE21, SOX5, SUDS3, H2AC17, MSL2, H2BC3, SDCCAG8, CILP2, MAP7D1, NAT8, RFTN2, TRIM8, RBM14, ANKRD44, ATG13, H4C11, TMIGD1, NKX2-4, CHD6, SFXN2, FTCDNL1, PCDHA4, ZFAND2B, DOC2A, GFRA3, AGO1, PCDHA8, H4C6, FANCL, SLC68A1, ZNF391, GSS, TRMT61A, ZNF660, ESAM, CNNM4, BCL11A, ZNF318, PCDHA1, ITIH3, CYP17A1, SLCO6A1, NT5C2, OR2W1, KDM4A, H3C6, H1-2, SOX7, ARTN, COA8, LMTK1, H4C1, RBM14-RBM4, GNL3, SPCS1, MRPL11, SLC39A8, BAG5, TYW5, PRPF3, TRIM28, ERGIC3, SPPL3, NCAM1, CHADL, VPS45, ALPK3, RASGRP1, HSPE1-MOB4, POM121L2, CELF4, HMGA2, SEMA3G, RSRC1, PHF1, NAGA, H2BC15, HFE, AKT3, RCOR2, ZSWIM6, H3C4, GRM3, HSPD1, PCDH1, H4C3, FAM120AOS, C1orf54, CCDC39, H2AC11, VPS9D1, H2AC6, SLC17A3, H3C1, BTN2A1, CLIP1, RPRD2, CNNM2, TIE1, PBRM1, KCNB1, AGO4, ANKS1B, PMFBP1, SERPING1, RBX1, SMDT1, CDH9, BLTP1, ASTN2, KCTD7, PCNX1, DNAH1, IMMP2L, RERE, TMEM161B, SYNGAP1, RPS6KA2, ZC3H7B, FAM168B, ANP32E, IGSF9B, TLR9, TFAP2B, MRPL33, ACTN3, IFT46, ZSCAN9, UBXN2A, GABBR1, H3C10, MAPK1, SELENOH, NTRK3, ESR1, ASPHD1, HARBI1, H4C5, OLFM4, PRSS16, STAU1, ZKSCAN7, ANKK1, CNTN4, PPP2R2B, H2BC13, GPX5, BCHE, LPAR2, MAPK3, ITPR3, ZNF592, TMEM178B, H3C3, PHF5A, NDUFA2, ZFHX4, ELAVL2, MAU2, YJEFN3, OR12D3, BTN1A1, OR2J1, PLEKHO1, PCLO, ZSCAN23, MGAT3, PSMA4, HRH1, PCDH9, KMT2E, ADAD1, ARCN1, KMT5A, PCDHA7, STAB1, CREB1, ZKSCAN8, BAK1, WDR55, TMCO6, RAB35, BOLL, FOXP1, FOXO6, CHRM4, PCDH7, H2BC17, DAXX, TRIM38, SNAP91, GALNT10, TOP6BL, SPAG16, ZNF311, GLIS3, NKAIN2, ACTR5, OR2J3, PLCH2, PITPNM2, CTSF, SFMBT1, SLC6A9, METTL21A, H3C11, RBFOX1, OR2B2, H4C4, C3orf49, MINDY1, NDUFA6, OR9Q1, MACROD1, ZBED4, MANBA, STARD7, KIZ, IREB2, FADS2, SETD6, WBP1L, PGBD1, TLCD4-RWDD3, HARS2, ZMAT2, SEMA6D, UBD, ZBTB9, BCL11B, MRTFA, XPNPEP3, ARL6IP4, AS3MT, MMP16, GPC6, H2BC14, ALG14, GPX6, CHRNA5, MTHFD1, DBF4, RBKS, CUL4A, MDK, CDC25C, LSM1, ST3GAL3, NOS1, GLT8D1, PCID2, ARHGAP1, ROBO2, PHETA2, DGKI, STAG1, TNFRSF13C, ATG7, NEK4, ABCB1, WDR46, NGEF, ZKSCAN4, WNT3, KLC1, MOB4, BEND4, SYNE2, PRKD1, DMTF1, DST, DPYD, PCCB, CYP2D6, ACTR1A, ZSCAN2, SF3B1, ABCB9, WDCP, OR2J2, TOPAZ1, RBMS3, ZSCAN16, BTN3A3, TTC12, MARK3, CNTN5, CHRNB4, ELOVL1, RUNX1T1, ASXL3, WBP2NL, PHF2, TCF4, GRIN2A, SAMD3, SNX19, H2AC16, KCNJ13, SPATS2L, TCF20, PSMD6, CPEB1, WDR82, DND1, IK, EBF3, CTNNA1, AMBRA1, SZT2, HAPLN4, BABAM2, MMP24, MAPK7, RABGEF1, WDR73, H4C13, SORCS3, CCDC175, TWF2, TRIM27, CHRNA3, SLC35G2, KCNN2, SLC17A4, CCS, NDUFA13, TAPBP, RANGAP1, TDP2, DPP4, PPM1M, MARK2, NKAPL, PCDHA3, CSE1L, DOP1B, TDRD9, TMEM127, VPS41, TMTC1, RAB11FIP5, DPH2, SBDS, ST13, L3MBTL2, RUNDC3B, NCK1, FER1L5, TMX2, TYR, TMED6, ZNF804A, PHF7, SCAND3, SRPK2, SDK1, TLK2, NAB2, ABT1, NKX2-2, MED19, SPTBN2, GMIP, RP1L1, HLF, CENPM, UQCC5, OGFOD2, IQCJ-SCHIP1, NMB, H1-6, PDCD11, ENOX1, FXR1, SEPTIN3, PPP1R16B, H1-1, AGO3, LRP1, JADE2, MACROD2, KIFC1, BAG4, FGFR1, TAOK2, NOL4, ZNF165, RBM4, GATAD2A, LIPC, ZSCAN12, PELI3, H2BC5, KIAA1143, CREB3L1, INO80E, BAIAP2, SHISA6, MAS1L, MAML3, TMEM106B, ETF1, MTRFR, DPP3, KMT2A, DNAJC19, SLC17A1, CACNA1E, SHOX2, H4C8, MSRA, GLYCTK, HARS1, TSSK6, GIGYF2, PCGF6, HSPA9, HYKK, TCAIM, MTF1, ZNF852, XRCC3, H4C2, ARL5B, PLPP5, SCGN, MUSTN1, OR2B8, SLC17A2, HYI, ITIH1, DUSP6, H1-4, THOC7, XRN2, FURIN, CDKN2C, SLC45A1, KCTD13, ZDHHC5, SEC11A, GRM5, NSD3, NCAN, SLC25A17, OR2I1, NT5DC2, ATAD2B, HSPE1, LETM2, ADAM22, SBNO1, BORCS7, CDK2AP1, ATXN7, SLC12A4, HCN1, SYNE1, CDH8, RHOF, H3C12, PTGIS, LINGO1, DCC, GRM8, THAP5, MED8, ZNF322, DNAJB9, NRGN, PLA2G15, SMIM45, GALNT2, VRK2, HMGN4, DGKZ

Column: 41398_2020_902_MOESM13_ESM.xlsx-Sheet1-SORCS3_with_5_Triats; 41398_2020_902_MOESM15_ESM.xlsx-S11_Relation_of_Genes-SORCS3_with_5_Triats
Caption: BDNF, AGRP, and NTRK2 and a small molecule glutamate (Fig. 2b and Supplementary Table **S12**)  Supplementary Table S12
Genes (330): SST, IL4R, PTGS2, PPARD, FGF2, PARP1, ERBB2, CCR5, NPPA, PRKCA, PTGS1, SIRT2, GABBR1, GRIA1, NFE2L2, SOX2, IL6, RXRB, MAPK8, KCNA2, KCND2, HSP90B1, ADIPOQ, UFD1, NOS3, ACE, FOXP1, RAB3A, NTRK3, CYP2E1, CTCF, NES, LEPR, NCAM1, CSF1, FGFR2, CSF2, DGCR8, ARRB2, PGR, UCP2, GDNF, EZH2, CACNA1B, H2BC15, SOD2, APOE, VEGFA, PTPN11, REST, MMP9, CREB1, DNM1L, KDR, MAPT, SIGMAR1, TCF4, IL10, PTH, IL12B, VLDLR, TBP, ANK3, CXCR4, BMP7, ADORA2A, SSRP1, H1-5, S100B, NTRK2, OLIG1, APPL1, XPO1, EPHB2, GATA3, PTPN6, MRTFA, CYP1A2, CALCA, TF, TRPV1, TRH, DLG4, OPRM1, HSPA5, VAPA, ARID1B, IL1RN, TXNIP, IFNG, PPARG, EHMT1, OPRD1, PDGFB, F10, EGR2, LEP, DNMT1, GLP1R, CCK, IL6R, IL3, KCND3, GRIA2, KIT, OTX2, ITGB4, MYLK, NLRP3, SHH, TERT, SORCS3, STAR, DRD2, ATF5, MAPK14, MMP3, GSTM2, IL17A, ARF6, SP1, PRKCZ, KLK3, IL1B, IFNB1, NPY, DPYSL2, UCHL1, VASP, UGT1A1, FMR1, APP, SOD1, PLAT, NGF, TSHR, GSK3B, PVALB, MBP, NEUROD1, KCNN3, IGFBP2, IL2, BAG1, PTEN, CPE, GRM1, ALB, SERPINB2, AGRP, CSF3, GSTA1, KDM1A, TP53, VDR, SCT, JUN, RBP4, TLR4, AHR, CLEC7A, HYAL1, TLR9, DNMT3B, SLC7A11, CHD7, NOTCH1, GNRH1, DNMT3A, ADCY3, SREBF1, ETV5, SLC6A1, GPR37, BDNF, SRC, STAT6, PHOX2A, CACNA1C, KCNB1, SERPINE1, CHRM1, TNFAIP1, INSR, PAX6, IL33, BRD4, CCR2, CD40, TCF7L2, PDYN, AR, OGA, PDGFRB, GNAI1, BCL2L1, CDH2, IGF2, PCNA, SNCA, SLC1A1, IDO1, PPARA, GLT8D1, PICK1, TNF, GCG, ITPR1, MMP7, SREBF2, MAPK1, STAT3, GCH1, EDN1, ARNT, KITLG, BCL2, GAD1, SNAP25, NQO1, MAPK3, ATG7, TYR, GSTP1, PROS1, HDAC3, GRM4, TTR, MOG, MECP2, DCC, HMGN1, RELN, GAL, IRS1, KLF4, CDC42, HOXA1, MAOA, SLC6A3, CCL2, BGLAP, LIMK1, PRNP, MMP2, CX3CL1, KMT2A, CTNNB1, PLP1, EIF2AK3, MGLL, LGALS3, C9orf72, AKT1, GAD2, TGFB1, GH1, FOXG1, NR3C1, MET, SLC18A2, CD14, CXCL8, HSPA1A, DLG3, IL18, PAK1, TSC22D3, SLC2A2, INS, HTR1A, IAPP, ACAN, FN1, FGFR1, LIF, MEF2C, PAK3, OPRK1, NR3C2, NGFR, GPX1, AGTR1, CALB2, FABP7, CLOCK, ATF4, MAP2, EP300, BID, RPS6KB1, MAP1B, NOS2, PLCG1, CRP, NR1D1, HMOX1, HMGB1, ESR1, NANOG, TH, HGF, F3, CDK5, GJA1, DICER1, NRG1, EGFR, HNF4A, DISC1, MC4R, BAX, EPO, CTLA4, DAPK1, NOS1, IGF1, CAMK2A, CASP3, CYCS, FOS, CAV1, EGR1, SYP, CCR7, CYBB, SLIT3, HDAC2, CXCL12, MTOR

Column: 41398_2020_902_MOESM13_ESM.xlsx-Sheet1-Unnamed_4; 41398_2020_902_MOESM15_ESM.xlsx-S11_Relation_of_Genes-Unnamed_4
Caption: BDNF, AGRP, and NTRK2 and a small molecule glutamate (Fig. 2b and Supplementary Table **S12**)  Supplementary Table S12
Genes (309): NTRK3, NGF, GSTA1, KCNN3, ETV5, EHMT1, SLC6A3, IL6R, VLDLR, SLC1A1, TCF7L2, PDYN, FGF2, PGR, EIF2AK3, EP300, CLEC7A, ATG7, MAPK14, F3, TERT, GJA1, PRNP, PDGFB, INSR, CCR2, KMT2A, ADCY3, CPE, KCNA2, KCND2, CXCR4, SERPINE1, ACAN, IL10, MMP2, MAPK8, IL33, IRS1, DLG4, NCAM1, NFE2L2, CHD7, EPHB2, GNAI1, BAG1, TRPV1, RBP4, TXNIP, PTH, SLC18A2, TBP, RXRB, CYCS, AGRP, MMP3, ADIPOQ, PPARA, SIRT2, REST, HTR1A, MOG, GDNF, KITLG, EZH2, UCHL1, CLOCK, CD14, CYP1A2, APP, HMGB1, CCR5, DPYSL2, DNM1L, IL17A, NOS3, IGF1, PVALB, LIF, CD40, IL18, PRKCA, OPRD1, IFNG, SCT, AGTR1, SIGMAR1, SST, STAT3, BRD4, FN1, STAT6, GCG, GPR37, CDK5, NRG1, MGLL, HSP90B1, TSC22D3, HMOX1, GRM1, CXCL8, FGFR2, MMP7, CCR7, KLF4, FOXP1, PTPN11, RPS6KB1, UGT1A1, ARF6, CCK, UCP2, IL12B, TYR, AHR, CYBB, PARP1, CAV1, TNF, OGA, PROS1, VASP, PTGS2, TLR4, ALB, GCH1, AKT1, IL1RN, DICER1, F10, SP1, EGR1, LEPR, NGFR, KLK3, PHOX2A, RAB3A, PDGFRB, OTX2, CALCA, NR1D1, SLC7A11, GRIA1, BGLAP, ACE, IDO1, VAPA, S100B, MAP2, SOD2, IGF2, CTCF, SORCS3, NOS1, CHRM1, CAMK2A, MBP, ATF5, NOTCH1, INS, HSPA5, MAOA, HOXA1, HYAL1, PICK1, BID, CDH2, RELN, NES, EDN1, MEF2C, BMP7, OLIG1, LIMK1, MECP2, PLP1, BCL2L1, CACNA1B, PTGS1, LGALS3, CSF2, DNMT3A, CACNA1C, STAR, GATA3, SSRP1, GH1, TTR, FOXG1, NR3C1, NR3C2, GNRH1, SREBF1, CXCL12, IL1B, DCC, MMP9, GAD2, DRD2, CX3CL1, GPX1, GABBR1, TNFAIP1, MAPT, IL4R, DNMT1, AR, BAX, TLR9, PTEN, PAK1, IL2, IL3, MET, BCL2, NQO1, NPPA, SLC2A2, ANK3, SYP, GAL, ESR1, SLC6A1, FGFR1, JUN, EGR2, EGFR, CDC42, GSTP1, CRP, HNF4A, ADORA2A, DGCR8, C9orf72, MAPK3, MAPK1, VDR, MYLK, KIT, OPRM1, SNAP25, APOE, CSF3, PAK3, CTNNB1, PLCG1, TSHR, GLP1R, HGF, TGFB1, MTOR, KCNB1, CSF1, IL6, DISC1, SHH, CYP2E1, FOS, CREB1, PLAT, ERBB2, DAPK1, KDR, PTPN6, PCNA, SOD1, SOX2, NLRP3, PPARG, BDNF, ITPR1, DNMT3B, SNCA, VEGFA, HDAC2, SREBF2, H2BC15, NOS2, EPO, MAP1B, NANOG, CCL2, GRIA2, SRC, TH, NTRK2, ITGB4, TRH, HSPA1A, IGFBP2, GSK3B, CTLA4, NPY, CASP3, CALB2, IFNB1, GAD1, TF, NEUROD1, IAPP, TP53, SERPINB2, PRKCZ, FABP7, PAX6, MC4R, KCND3, LEP

Column: 41398_2020_902_MOESM15_ESM.xlsx-S6_MAGMA_Genes-MAGMA_Genes_of_ADHD; 41398_2020_902_MOESM6_ESM.xlsx-Sheet1-MAGMA_Genes_of_ADHD
Caption: for SCZ (sensitivity, 0.721; specificity, 0.612) and SCZ_MTAG (sensitivity,0.706; specificity, 0.604), respectively (Supplementary Table **S14**)  Supplementary Table S14
Genes (668): MAPK1, SOX7, NSD3, CTNND1, C2orf15, COQ10B, YWHAE, DLGAP2, WBP1L, ZNF322, EPN2, DIP2A, SPATS2L, DCC, TFAP2B, DST, H2AC16, TBC1D5, NTM, CSE1L, DNAJB9, TMEM161B, MTRFR, MPL, PCDHA11, PCDHA12, GTF2A1, PPP1R16B, BEND4, SPTBN2, HS6ST3, RUNX1T1, CCDC9, NDUFA13, LSS, SLC22A7, NAB2, FTCDNL1, TCAIM, ZNF197, ZMAT2, TCF4, CD40, SREBF1, ASAP1, C8orf74, VRK2, PLEKHB1, SYNE1, TLR9, TMEM178B, MPHOSPH9, STARD7, PCDHA5, TIE1, ADTRP, CHMP2A, IFT81, CILP2, ANKHD1-EIF4EBP3, DND1, JAM3, CCDC175, DCST2, MOB4, TLK2, EFNA5, LHX2, H2AC14, DNAJC11, ZNF536, OR2J2, ZBTB9, PCGF6, CNTN5, INA, CLP1, ATAD2B, BORCS7, CPEB1, MAML3, MUSTN1, CCDC24, CHRNB4, SAMD3, BAG4, ZNF365, FADS2, HSPE1, LGSN, MARK2, ESR1, NT5DC2, ANKRD44, ATP2A2, VSIG2, PHF1, SUGP1, WBP2NL, AS3MT, C1orf216, OLFM4, FAF1, XPNPEP3, DNAJB7, MYO15A, PTPRF, BMERB1, PGBD1, ITIH4, RBMS3, RHOF, PIGB, ZHX3, SHOX2, DOC2A, ELAVL2, RNF38, SOX5, PCDHA4, ZSCAN16, PCDH9, TRIM28, ALPK3, OR12D3, MRPS33, GRM3, MEF2C, TYR, ZDHHC5, TRIM38, C3orf49, SZT2, LINGO1, ARHGEF25, SMDT1, ATOSA, AGO4, CNPPD1, ALAS1, DRD2, TMED6, PCLO, TSNARE1, KMT5A, HYI, SORCS3, HARS1, SERPING1, WNT3, FHIT, RAB35, CRHR1, DPP4, PLCG1, PINX1, SFMBT1, FOXP1, AKT3, POM121L2, MMP24, BTN3A2, CCDC91, PCDHA7, FOXO3, GDNF, H2BC15, ELOVL1, STK4, TCF20, PCDHA10, TDP2, NEK4, COG8, ILF3, CACNA1E, ZNF445, PCID2, ZNF592, MSRA, STAB1, ACSS2, ATPAF2, SLC25A17, ROBO2, FAM120A, GABRB3, IGSF9B, UBXN2A, NOS1, SPINDOC, VPS41, CYP26B1, SNORC, CHRNA3, H2BC13, SLC17A3, LSM1, POMC, MAPK7, IREB2, DGKZ, ADD3, CDC20, H2BC5, ADAMTSL3, MED24, ITIH3, PPP1R13B, CLCN3, FOXO6, MMP16, LETM2, C2orf69, UTP4, ROPN1B, CACNA1I, PCDHA3, ATG7, TRIM9, SCAF1, GRIN2A, TSSK6, ZC3H7B, IL20RB, CENPM, CHRM4, APH1A, PRKD1, SLC12A4, HSPE1-MOB4, ZSWIM6, SETD6, RCOR2, VPS9D1, DHX57, TRANK1, KCNG1, SF3B1, LEMD2, ZKSCAN7, KANSL1, RTN1, PSMD6, STAU1, KLC1, ZNF852, NDUFA2, SLC27A5, ESR2, PAX6, HROB, UBE3B, STIMATE, NRGN, RBFOX1, TMEM106B, SP4, C1orf54, RBPJL, PCDH1, NTRK3, PCDHA13, KMT2A, MED19, DMTF1, FANCL, ASPHD1, TMEM258, MACROD2, DDHD2, STAG1, MAD1L1, VPS45, ARL6IP4, PRKCA, UQCC5, ZSCAN2, NBL1, SPPL2C, TMEM243, NCAM1, CCDC92, ATXN7, TMEM132D, HLF, MACROD1, KCNB1, ST8SIA6, ATP6V1C2, ZKSCAN8, PCDHA8, BCHE, INO80E, DCAF5, KCTD13, ZSCAN12, LCLAT1, C12orf76, TMX2, H1-1, ZNF184, MINDY1, RAB11FIP5, PRPF3, GOSR1, TMIGD1, RBKS, ZSCAN9, PITPNM2, CHD6, GATAD2A, SGCE, ASXL3, PC, FADS1, TMEM127, LYG2, PRICKLE2, KDM4A, GNL3, ERI1, KALRN, CHRNA5, HSPA9, MAPT, MRPL33, FOXP2, FGFR1, PLCH2, CDKN2C, CELF4, PIP4P2, PCDHAC1, MFAP3, PROZ, IMMP2L, TARS2, MFHAS1, ZFHX4, DAGLA, DNAJA3, HFE, NECAB1, FAM120AOS, STIMATE-MUSTN1, RBM4, ITPR3, XRCC3, MGAT3, NDUFA6, PCLAF, CCDC178, SCAND3, HRH1, PCNX1, OR2B2, NUTF2, CDH8, RPLP2, BRD1, ESAM, WDR55, YJEFN3, TMEM108, ACTR5, EBF3, XKR6, MAPK3, SIRPA, BCL11B, RPRD2, BCL11A, CACNA1C, THOC7, CUL4A, KLHL29, SLC17A2, NIP7, H3C3, H4C8, TOM1L2, CCS, PLEKHO1, CNTN4, CENPT, RASGRP1, ARHGAP15, ELOVL7, GPC6, PLCL1, ZSCAN31, RANGAP1, PMFBP1, TYW5, DOCK2, RPGRIP1, TRIM66, VPS4A, ZNF276, RP1L1, CNNM2, DNAJC19, TRIM27, IQCJ-SCHIP1, SLC17A1, COA8, EVA1B, DRG2, ZNF428, HAPLN4, DRC3, PDXDC1, METTL21A, BTN2A2, PDF, AP3B2, NOL4, RERE, NT5C2, H1-5, ARHGAP1, CACNB2, CTSF, TOP6BL, POU6F2, PI3, EXD2, FAM168B, H3C11, OR9Q1, KIFC1, NCSTN, PHETA2, EMCN, GID4, RGS6, PBX4, PTP4A1, B3GAT1, DYNC1I2, MAN2A2, ARL17B, SHISA6, DCAF4L1, GALNT10, SELENOH, ROBO1, CYP17A1, HS3ST1, GIGYF2, ANKHD1, YRDC, ZKSCAN3, DOP1B, OR5V1, TTC12, ZNF660, KCNH3, ABT1, NAA40, F2, STK24, NKAIN2, ASTN2, PLPP5, MRC2, GLT8D1, SDK1, KCTD10, RSRC1, SSBP2, SLC6A9, TLCD5, H3C12, KCNQ4, PRPF40B, ZC3H8, RABGEF1, SLC30A9, SUDS3, NGEF, PCCB, ENOX1, WDR73, TANGO6, SRR, H4C13, RETREG2, THAP5, FES, PIDD1, FANCA, NEK6, EIF5B, SPCS1, PTGIS, ESRRG, ZFAND2B, GSTO1, ZBED4, PCBP2, GSS, AGO3, ANKK1, STH, TMEM219, MLEC, ZNF408, GABBR1, CUBN, DUSP6, MGRN1, SLC17A4, TOPAZ1, CLIP1, EXD3, MSANTD2, SREBF2, PRSS16, LMAN2L, L3HYPDH, PPIB, OGFOD2, SEC11A, GRIA1, INSYN2B, XRN2, TMCO6, DPYD, ANKS1B, WDPCP, HARBI1, TM6SF2, HYKK, PPP2R3A, KCNN2, ETF1, GRM5, KIF15, GRM8, PCDHA6, KCNG2, GSDME, SHISA9, ZNF664, CREB1, HCN1, NKAPL, TENM2, ANAPC5, BLK, OASL, SPIRE2, PDP1, ABCB9, RTP4, ZNF318, COMMD10, ZBTB45, MANBA, MTF1, SFXN5, BSN, VWC2L, CDH9, PCDHA9, GALNT2, TAOK2, TAOK3, HSPD1, HMGA2, ANK3, H4C1, CNOT1, SPPL3, MBNL1, ZFYVE21, REV1, UTP18, FAM186B, ZKSCAN4, IK, PCDHA1, ARFGEF2, TRMT61A, RFTN2, PPP2R5B, NAGA, H2AC6, CREB3L1, PBRM1, CDK2AP1, RBBP5, MIEF2, CALN1, BTN3A3, NEURL1, CD47, PSMB10, SBDS, HYAL3, EP300, KCTD7, ESRP2, AGO2, BICDL1, BTN1A1, LIPC, FURIN, AMBRA1, ST3GAL3, SDCCAG8, PLCL2, FXR1, DSTYK, GMIP, AGO1, ZNF101, SRPK2, CSMD1, SNAP91, BAIAP2, NMB, ATXN7L3, MAU2, ARTN, ABCB1, SNX19, WDCP, PLA2G15, PHF2, ATP13A1, CPD, ZSCAN23, TRHR, HARS2, BAG5, ALMS1, ITIH1, CKAP5, PPP2R2B, SLCO6A1, ALG12, LCAT, UBTF, CUL9, KCNJ13, ADCY8, ZNF165, GLIS3, BTN2A1, KIAA1143, ATG13, TOP1, SYNGAP1, PCDHA2, SEMA6D, RPS6KA2, TERF2, SMG6, TSNAXIP1, MFSD2B, DENND1A, PACS1, MAP7D1, DGKI, IP6K3
